Paper: PMC6664056
Gene lists read by software from the paper's tables and supplementary files (Rummagene). Names were converted to human gene symbols, whatever the organism studied; row order is not kept.

Column: Table_1.xlsx-Gene_list-Gene_list_of_39_selected_SNPs_in_the_present_study
Caption: with LA (p < 5.0 × 10–8 < p < 1.0 × 10–5) ( **Supplemental Table 1**)  Gene list for gene selection  Click here for additional data file
Genes (24): IL6, HFE, PON1, ACOX1, EVL, EFEMP1, UNC13D, ADD1, ICAM1, PDCD11, TRIM65, AQP4, NBEAL1, SH3PXD2A, TRIM47, MMP9, MT-CO2, C1QL1, FBF1, COL4A2, PMF1, MMP3, TAF5, NEURL1

Column: Table_1.xlsx-45_SNPs-Unnamed_1
Caption: with LA (p < 5.0 × 10–8 < p < 1.0 × 10–5) ( **Supplemental Table 1**)  Gene list for gene selection  Click here for additional data file
Genes (24): TRIM47, FBF1, TRIM65, CDC73, ZDHHC20, EFEMP1, NBEAL1, NRCAM, ZNF16, PDCD11, AHCYL2, COL4A2, NEURL1, MCTP2, KCNB1, C1QL1, CALHM1, ACOX1, PMF1, TAF5, WBP2, SH3PXD2A, UNC13D, EVL

Column: Table_1.xlsx-28_SNPs-15_SNPs_in_group_2_are_chosen_from_those_28_risk_SNPs_identified_from_the_candidate_gene_association_studies_of_LA_in_multiethnic_populations
Caption: with LA (p < 5.0 × 10–8 < p < 1.0 × 10–5) ( **Supplemental Table 1**)  Gene list for gene selection  Click here for additional data file
Genes (14): GLA, MMP2, CETP, MMP9, HFE, AGTR1, CYP11B2, PON1, KLC1, ICAM1, MMP3, NR3C1, ADD1, KITLG
